Gene lists read by software from the paper's tables and supplementary files (Rummagene). Names were converted to human gene symbols, whatever the organism studied; row order is not kept.

Genes (435): MAL2, SHCBP1L, NOTCH2, SLPI, TRPC6, CEP85L, GPR160, TRPC5, NOTUM, DSG2, ARHGEF28, AREG, FAM81B, COL8A1, SORBS1, PRR5L, ANGPTL3, DRC7, MPPED2, HOOK1, ELOVL3, SPDEF, OTOA, EDN1, AADAT, SYT9, F8, SLC44A3, EFNB2, ENTPD2, INSL6, SACK1H, MYH14, CYP2R1, ST14, AQP5, ASCL4, GNMT, SH3PXD2A, KIAA0408, POPDC3, ZBBX, DLX6, LAMP3, SLC24A4, ARRDC5, ATF3, TMEM35A, LRRC56, GRIK1, CDCA7, WWC1, COL17A1, RASSF7, AGXT, DSC2, PDE2A, COL4A5, RBM47, ARHGAP29, TNNT1, FAM3B, TMEM139, PKHD1L1, CDH1, S100G, DMXL1, PRKG1, BMPR1B, CCL28, C3, ESPNL, PLCE1, FOXA2, FAM13C, KANK1, IGF2BP1, CFTR, TP63, CERS6, DNAH6, RGS7BP, COCH, TRPC5OS, ZFPM2, PROX1, PPM1K, KLHL4, SPARCL1, GPM6A, PLEKHS1, ARHGEF16, OLFML2A, LRP2, SVIP, TMEM106C, LPP, FAM3D, CFAP144, MMP26, KRT7, GALNT18, COL4A1, SNTB2, RGL3, ITPR2, KIF12, FBXO32, SPP1, KDR, SULT1E1, DOK3, CFAP73, ADGRL3, SLIT1, CDH17, GFOD1, PTGFR, DLX5, ANO9, TJP3, TMEM125, KRT15, ITGA9, CPN1, PDE7B, MPZL3, ARHGAP8, LLGL2, HTR1A, JCHAIN, ALDH3B2, LPAR3, CAMK2G, ESRP1, SHE, SKAP1, NMUR2, ABHD14A, KLHDC7A, PTPRB, NKX3-1, SLC1A1, CNTNAP5, EPCAM, TRIB1, TTLL9, FREM2, ANO5, HPN, CAPN12, SLC14A1, IGSF5, STXBP1, MYOCD, FXYD3, HOATZ, PAX8, PON3, PALM3, TMEM229A, CREB3L4, EPHA4, SLFN5, FOS, H2BC18, ENPP2, FGD3, SLC37A2, ZACN, FERMT1, ABCA5, ABHD14B, MSX1, KLF4, PLA2G2A, FBP1, IL33, POU2AF3, SOX9, CLDN7, B3GALT5, ASPG, CROCC2, CFAP77, EHF, STMN1, OAT, PAK3, GLDC, ZNF592, THSD4, TAF7L, DNASE1L2, ASAP1, PAX2, ELAPOR1, TNFSF15, KLC3, PLPP2, ZCCHC14, MAPK8IP1, PTPN6, MAST4, OVOL2, RSPH1, CYP27C1, KRT8, TNS1, IHH, STX19, PNMA3, SH3TC2, RSPH9, PDZD2, ACP5, ITPR1, DSC3, H2AC8, KLHL14, KLHL35, TPPP2, SLC6A20, JAML, NYAP1, CA2, MMEL1, KRT20, CDS1, KMO, GJB1, PLLP, NME9, POPDC1, LTK, ODAM, ANKRD33B, NOG, KDF1, FGFBP1, VNN2, DAW1, VCL, SYT11, PPP1R12B, PANX2, CDKL2, MYO3A, DPP6, PARD3B, JAG1, FFAR4, NPTX1, PIGR, DRAXIN, CXCL17, NWD2, COL5A2, SYNPO2, CNKSR1, TMEM91, SVOPL, UGT8, ITGA8, RORC, RNF144B, HYAL4, NR5A2, TACR1, MICAL3, CHL1, GDPD2, PLN, GRB7, FOXA1, ARHGAP6, PIF1, SYT16, AZGP1, JMY, UTRN, MOV10L1, SLCO1A2, RIPK4, GUCA2A, STMND1, SCGB1A1, GDF5, RAP1GAP, PCDH18, THBS1, SPINT2, GNLY, KYNU, GCNT4, KCND2, SYBU, KRT25, SH2D3A, DOCK9, FILIP1, CD5L, JPH1, TRPC4, BICDL2, SACK1F, EBF3, PRR15L, GRHL2, PRICKLE2, NPTX2, TTLL10, FOSB, ITGA1, LIFR, ELOVL7, TMPRSS2, ALDOB, FNDC4, PDE11A, LTB, SLC39A4, SLC22A11, TCF4, CCDC190, EGR1, CHIT1, KCTD16, CFAP100, PKP2, NCAM1, PRKCZ, RAB25, LRIT3, CYP2S1, CXCR6, LDLRAD1, CFAP44, NIPSNAP1, FGFR2, DUSP5, ATP6V0A4, RASAL1, NPAS1, CLDN11, ELF3, KCNN3, S1PR1, PEAK1, RNF212, PKHD1, SLC26A5, PIP, SHANK2, ACAN, SAA1, TMEM171, TRABD2B, TUBA4A, LEPR, NUDT11, VNN1, TMEM26, IZUMO2, RNF222, SERINC2, CDH16, KCNG2, KCTD8, CRB3, HSD17B2, COLQ, SH3RF2, CHN2, AFF1, SYTL1, CLNK, MARCO, TK1, VSNL1, SCAND3, EPS8L1, EGF, KLF5, SERPINA6, PHLDA2, DIP2C, CHRDL1, ZNF366, SPTBN5, SOSTDC1, PDE10A, TANC1, ETV1, CITED4, HES6, RNASE12, SCN2A, MS4A7, BCO2, SDCBP2, LRRC31, AGBL1, KIF19, RGS5, SCG3, DSP, KALRN, PRF1, PLCL1, CCN1, TGFBR3, MAK, HNF1B, CLDN3, URB1, GASK1B, CGREF1, GPX2, B3GNT6, FZD5, CLIC6, ST3GAL2, SPATA31H1, THEM6, SPINT1, CAPSL, FILIP1L, TEK, DCHS2, CD320, MYL10, DQX1, NR4A1, ACTC1
Column: 41598_2025_86742_MOESM4_ESM.xlsx-Supplementary_Table_2-Unnamed_2

Genes (481): BICDL2, MPZL3, TP63, CLDN3, MAL2, SCGB1A1, C10orf90, SPINT2, SLC1A1, ADGRL3, CYP27C1, SHANK2, KIF12, JPH1, UGT1A3, CRB3, TRPC5, SCAND3, AFF1, CCDC190, COL17A1, PRR15L, CGREF1, ALDH3B2, COL4A5, SPINK13, RGS5, S1PR1, KRT25, COL8A1, LRRC56, STXBP1, SYTL1, DOK3, H2BC18, VNN1, SPP1, LPP, DSP, DPP6, HES6, KLC3, NPAS1, CD209, CLCA4, SAA2, FUT2, CFAP100, VSNL1, NR4A1, JMY, KIF19, DRAXIN, PRF1, LRP2, EGF, CDH17, SLC22A11, TAF7L, FGD3, CFAP144, HYAL4, LTB, CHN2, SPARCL1, KYNU, SH2D3A, TUBA4A, UTRN, PALM3, ITGA1, PCDH18, ST3GAL2, COL4A1, HNF1B, PON3, RNF144B, COLQ, PHLDA2, DQX1, PDE10A, GNMT, SLC26A5, OLFML2A, EPS8L1, LLGL2, FOXA2, C3, RIPK4, ATP6V0A4, CDCA7, SORBS1, SLC37A2, ARHGAP29, TTLL9, ANO5, ARHGEF16, PLAC8, CXCR6, CDH1, SCN2A, B3GALT5, OVOL2, EVA1A, MYL10, ZNF366, KRT35, KRT8, JAG1, PIERCE1, ENTPD2, ESPNL, MUC4, GCNT4, TEK, NYAP1, DLX6, PDE7B, PAX8, KAT6A, DRC7, AREG, TNS1, ANKRD33B, KALRN, CEP85L, SVOPL, RGS7BP, GIMAP4, AZGP1, TMEM229A, AGBL1, SDCBP2, PLLP, PRKCZ, DSC3, CBS, TGFBR3, LPAR3, S100G, KMO, RNF222, FOS, TMEM139, STMND1, AQP5, KCND2, KRT7, AGXT, TRPC5OS, COCH, DNASE1L2, CHL1, C1orf210, TMEM125, GALNT18, PROX1, MPPED2, WWC1, SULT1E1, FBP1, LRIT3, SPINK2, RASSF7, SERPINA6, PRKG1, MMP26, SYT9, ACP5, SLC39A4, SUSD3, GJB1, TRABD2B, SVIP, KIAA0408, ARHGAP8, LTK, THSD4, PKHD1L1, COL5A2, TMEM26, JCHAIN, SH3RF2, PTPRB, GDPD2, JAML, CYP4F3, POPDC1, CD320, ATF3, CAPN12, ABHD14A, C6orf118, GDF5, PPM1K, ABCA5, URB1, NPTX1, TRIB1, TIE1, DSG2, PLCL1, C1orf226, SLC14A1, B3GNT6, NMUR2, DMXL1, C9orf152, FAM13C, IHH, TCF4, POPDC3, ACTC1, FAM3D, KLHL35, CD5L, PIGR, SCGB2A2, CD24, PARD3B, CFAP73, GPM6A, CITED4, NAT8, HPN, BCO2, ZCCHC14, BTN3A1, PLN, SACK1H, INSL6, PEAK1, BMPR1B, CYP4B1, SERPINB4, CHRDL1, SLCO1A2, KDR, PDE2A, SCG3, NOTUM, PSME3, SLFN5, AADAT, CDH16, ESRP1, SHCBP1L, SPATA31H1, ZACN, ALDOB, FAM81B, ENPP2, DNAH6, ABHD14B, SYNPO2, CDKL2, GNLY, SLC16A1, TK1, TMEM171, RORC, VCL, KCNG2, ASPG, GASK1B, TRPC6, HLA-F, C10orf67, THEM6, TMEM106C, TNFSF15, ITGA9, PRR5L, SPINT1, UGT8, CD46, NIPSNAP1, MAK, SHE, GPR160, FILIP1L, MARCO, ZFPM2, RAP1GAP, TMEM35A, NUDT11, NCAM1, RASAL1, PLGLB2, ODAM, EDN1, CAPS, KLF4, RSPH9, NOTCH2, ASCL4, PAK3, TTLL10, GRB7, SLIT1, SOX9, CIST1, FOSB, CDS1, SKAP1, THBS1, CAMK2G, TACR1, ANO9, CREB3L4, CXCL17, ALPK3, CFAP77, CNKSR1, DLX5, MYH14, OTOA, SNTB2, DCHS2, SYT16, FGFR2, PDZD2, PANX2, F8, PLPP2, ELF3, KRT20, KLHL4, GUCA2A, GRHL2, RAB25, MAPK8IP1, PLEKHS1, DAW1, FBXO32, RNASE12, ASAP1, CERS6, CCN1, TMEM91, RP1, DOCK9, PIF1, GIMAP2, ZBBX, KRTAP4-5, MYO3A, FOXA1, CLDN7, CYP2R1, HMCES, SYT11, SPTBN5, LRRC31, KLF5, KANK1, RBM47, ITPR1, FILIP1, MOV10L1, HOOK1, KCTD8, CD300C, VNN2, PTPN6, DSC2, SLPI, SPDEF, CIMIP5, HOATZ, RNF212, TANC1, ST14, CYP2A13, PKP2, NWD2, GRIK1, EPHA4, FFAR4, IL33, NR5A2, AADAC, CLDN11, PRICKLE2, PLCE1, SERINC2, SH3TC2, SH3PXD2A, SLC24A4, FXYD3, FZD5, PTGFR, CFAP44, CPN1, KLHDC7A, SOSTDC1, PNMA3, CLNK, MSX1, PIP, FREM2, CA2, MYOCD, MAST4, ELOVL7, MYO15B, NPTX2, C22orf31, GPX2, EPCAM, CROCC2, STMN1, FNDC4, ELOVL3, GLDC, ITGA8, GFOD1, EHF, CHIT1, CFTR, SACK1F, DIP2C, LDLRAD1, OAT, IGF2BP1, TPPP2, FGFBP1, KRT18, SLC6A20, PAX2, EBF3, TMPRSS2, HSD17B2, ACAN, PODXL, DUSP5, KCTD16, MICAL3, ARHGEF28, NKX3-1, CNTNAP5, STX19, ETV1, TRPC4, FERMT1, PLA2G2A, CCL28, HTR1A, ANGPTL3, PDE11A, LIFR, MS4A7, IFIT5, PPP1R12B, KDF1, KCNN3, NOG, AKAP19, TNNT1, ARHGAP6, ARRDC5, IZUMO2, RSPH1, FLT1, FAM3B, EFNB2, CLIC6, TJP3, POU2AF3, ITPR2, PKHD1, NME9, SYBU, KLHL14, ELAPOR1, CYP2S1, MMEL1, SLC44A3, LEPR, EGR1, RGL3
Column: 41598_2025_86742_MOESM4_ESM.xlsx-Supplementary_Table_2-Unnamed_7

Genes (480): JCHAIN, NUDT11, PRR15L, CHRDL1, SH3TC2, ACTC1, ESPNL, NR5A2, ARHGAP6, CBS, HMCES, WWC1, NR4A1, OTOA, CYP2A13, F8, STXBP1, PKP2, PSME3, SLC26A5, NPTX1, CDKL2, LEPR, MYOCD, DNAH6, SH3PXD2A, KCND2, C22orf31, FOXA2, RSPH9, ZBBX, JMY, PRF1, LRIT3, C1orf226, SPINK2, UGT1A3, EPCAM, FBXO32, TMEM229A, SCN2A, ALPK3, SERINC2, THSD4, PIF1, SOX9, OAT, DNASE1L2, SPINK13, SLFN5, LTK, SYT16, B3GALT5, POPDC3, SPTBN5, AREG, ALDH3B2, COL5A2, OLFML2A, CHN2, ZFPM2, AFF1, BCO2, PEAK1, CROCC2, SLCO1A2, TTLL9, KRTAP4-5, PDE11A, DSP, TRPC4, RNASE12, FUT2, FGFR2, MPPED2, B3GNT6, PPM1K, FOS, GIMAP4, GJB1, PRKG1, KLHDC7A, PLGLB2, PAK3, SPINT1, C9orf152, SPARCL1, AADAT, KCNG2, MYL10, CYP2S1, RORC, RGS5, GLDC, LRRC56, ENPP2, SCAND3, CDH17, CFTR, CHIT1, GDPD2, ARHGEF16, S1PR1, CA2, PLPP2, CYP27C1, PANX2, CGREF1, TPPP2, CNKSR1, LRRC31, FAM13C, PRICKLE2, SLC39A4, MOV10L1, GPR160, MAK, ABHD14B, UTRN, ITGA1, TACR1, DIP2C, VCL, CFAP100, DOCK9, ETV1, AQP5, SLC16A1, TRPC5, DSC2, FGFBP1, MAL2, URB1, PLAC8, TRIB1, SHE, KAT6A, NOTUM, FOSB, SCG3, SVOPL, GFOD1, COCH, ALDOB, CPN1, RASSF7, SH3RF2, PON3, HES6, TNFSF15, EPS8L1, TUBA4A, CD300C, CCDC190, HYAL4, ELAPOR1, CIMIP5, TK1, TMEM106C, ANKRD33B, SKAP1, EHF, C10orf67, GDF5, CHL1, GUCA2A, KRT20, DSC3, PRR5L, GRIK1, MYO3A, CAPN12, CAPS, ACAN, NPTX2, DAW1, UGT8, CCL28, SDCBP2, PDZD2, CFAP144, FZD5, TRPC5OS, LPP, KRT25, ARHGAP8, FAM3B, IFIT5, PALM3, ANGPTL3, AGBL1, SNTB2, BTN3A1, GIMAP2, PDE10A, SVIP, IL33, KRT8, LTB, JAML, AGXT, SYT9, ABHD14A, HTR1A, VNN1, NOTCH2, PNMA3, TCF4, MAST4, NIPSNAP1, LRP2, FOXA1, PDE2A, DRAXIN, DPP6, SACK1F, SPINT2, CREB3L4, STMND1, TMPRSS2, C10orf90, PHLDA2, KMO, ITGA9, INSL6, CNTNAP5, KANK1, EGF, CEP85L, FILIP1, POPDC1, TMEM91, SLIT1, COL4A5, KLC3, KIF12, MPZL3, RGS7BP, GRB7, CDH1, COL4A1, SULT1E1, EDN1, PLLP, TMEM26, LDLRAD1, ESRP1, CLCA4, SPDEF, PIP, C6orf118, SACK1H, DOK3, ST14, TNNT1, SLC1A1, TRPC6, TMEM139, TEK, TJP3, ODAM, ELF3, NYAP1, PPP1R12B, ZACN, ZNF366, CYP4B1, ARHGEF28, SLC24A4, EBF3, BICDL2, FAM81B, GPM6A, MUC4, RNF144B, KDF1, KRT35, KIAA0408, ZCCHC14, RBM47, SYT11, PROX1, STX19, FLT1, CCN1, RAP1GAP, TRABD2B, FGD3, FERMT1, HOOK1, RAB25, SCGB1A1, CYP2R1, THBS1, CFAP73, ABCA5, JAG1, HOATZ, KIF19, LPAR3, CD320, TMEM125, FREM2, KLHL35, CLDN7, TMEM171, KCTD16, IHH, LLGL2, FAM3D, COL17A1, DLX5, IZUMO2, HSD17B2, CRB3, CFAP77, CLDN11, GCNT4, TNS1, PTPN6, SHANK2, KCNN3, SUSD3, ADGRL3, EFNB2, PLA2G2A, ELOVL7, DUSP5, PDE7B, OVOL2, NOG, ASAP1, RNF222, LIFR, MSX1, TMEM35A, SYTL1, NCAM1, GASK1B, CFAP44, HPN, SYBU, PODXL, DQX1, PARD3B, TAF7L, RIPK4, NKX3-1, ATF3, PIERCE1, ELOVL3, FILIP1L, EPHA4, ITPR2, RP1, SLC14A1, S100G, FBP1, RSPH1, CXCR6, PCDH18, GNMT, AADAC, CD209, CAMK2G, C3, GPX2, MAPK8IP1, TGFBR3, ANO9, SPP1, KRT7, EVA1A, CD46, NMUR2, NWD2, PTPRB, PRKCZ, TP63, TANC1, KLHL4, ATP6V0A4, PLCE1, CD24, CDCA7, ARHGAP29, CD5L, MICAL3, PAX8, H2BC18, DMXL1, TIE1, SLC44A3, HLA-F, KLHL14, FFAR4, ITPR1, KDR, CLNK, DLX6, NAT8, MMEL1, RGL3, SLC37A2, RASAL1, DCHS2, BMPR1B, PKHD1L1, IGF2BP1, THEM6, EGR1, FXYD3, MARCO, TTLL10, SHCBP1L, MYH14, CLDN3, STMN1, C1orf210, KLF5, ITGA8, KYNU, RNF212, POU2AF3, MYO15B, KALRN, ASPG, PTGFR, KRT18, ACP5, ENTPD2, SLC6A20, PLCL1, SERPINB4, DSG2, SOSTDC1, DRC7, SAA2, COL8A1, CERS6, ANO5, SPATA31H1, CYP4F3, GALNT18, SERPINA6, SLC22A11, SLPI, PLEKHS1, VSNL1, ARRDC5, FNDC4, PAX2, VNN2, KLF4, CXCL17, SCGB2A2, GNLY, JPH1, PIGR, SORBS1, AKAP19, HNF1B, ST3GAL2, PLN, MS4A7, MMP26, CLIC6, AZGP1, NME9, KCTD8, SYNPO2, CDH16, PKHD1, COLQ, CITED4, SH2D3A, ASCL4, NPAS1, GRHL2, CDS1
Column: 41598_2025_86742_MOESM4_ESM.xlsx-Supplementary_Table_2-Unnamed_9

Genes (293): LGI1, NPAS1, RTL3, GRIN2A, ZACN, AGXT, TP63, CPED1, CXCR6, OVOL2, FIBIN, SPEM2, SHCBP1L, CD5L, GRB7, IL33, ROCK2, ZBBX, TOGARAM2, ALDOB, RYR2, TJP3, LRRTM1, GDPD2, COL9A1, ADGRL3, KLC3, MYB, IL1RN, SLC6A20, CYP26A1, FAM13C, CDH17, FOXL1, LTF, INSL6, RASSF9, SOCS2, PEBP4, SDCBP2, FOXL2, TRIM46, KCNQ1, RASAL1, RELN, NPTX1, TFAP2C, TOP1MT, ATP13A5, SYNC, TNFRSF8, FAM81B, HMCN1, H2BC18, ATP13A4, B3GALT2, IZUMO2, SGPP2, CTXN3, TNFSF15, ODAM, HNF1B, LYPD2, TEK, FAM81A, JAML, GDF5, EPDR1, BUB1B, ADGRL4, TMEM171, OPRL1, SH3RF2, FFAR4, FAM227B, LAMP3, SOX9, ACAN, SYNDIG1, KRT8, KIF19, ELOVL2, GUCA2A, CCNE2, MAPK10, BMX, ASPNAT, ANGPTL3, KMO, LIFR, ADGRG6, PKHD1, TMEM229A, FHL5, C1QTNF3, TSPAN2, BAIAP2L1, B4GALNT2, SPMAP2L, MAT1A, MOB3B, SERPINA10, IGF2BP1, KCTD16, ARMC12, ADGRB1, GCGR, C3, CLDN7, PHTF2, PLEKHS1, SVOPL, VSNL1, LAMC2, SH3TC2, ALDH1A3, SCGB1A1, LEPR, TLR5, SAA1, PRC1, NOXA1, PRKCG, H2AC8, ITGBL1, PIGR, ALX1, KLHL35, ENPP6, TAGLN3, SHANK2, DOCK3, ANKRD31, RGS5, CNTN5, COL2A1, THBS1, ST14, COL4A4, SLC29A4, MEGF6, TMPRSS2, CYP2S1, TTK, HPN, DEFB4B, ELF3, BBOX1, MS4A7, ATP6V0A4, GPX2, KCNG2, WWC1, FNDC4, CDH16, PHYHIPL, POU2AF3, MUC1, DQX1, CA2, SLC39A4, GASK1B, PAWR, JCHAIN, TPMT, UBAP1L, ARHGAP8, COL12A1, CYP2R1, ZFPM2, SCAMP5, SKAP1, ASCL4, ENTPD3, SLPI, LRIT3, KRT7, CEP55, PDZD2, IGSF5, IL1RAPL2, RNASE12, PRKCZ, KCNH3, ZSWIM2, LTK, CFAP73, ARL4C, FAM3D, CCDC89, SLC14A1, CPXM2, CDH1, PIP, SPINT1, DMGDH, RPRML, SPTBN5, SPATA31H1, ESPNL, PTGS1, TTLL9, LDLR, APOD, CLNK, KRT15, PHLDA2, KCND2, PLN, COL19A1, POSTN, UTRN, SLC22A11, OBSCN, MESP1, WNT7B, MLANA, ACP5, MYOM2, SERPINA6, SEMA3E, CGREF1, EPHA4, AK8, STRIP2, LDLRAD1, CROCC2, TMEM139, HYAL4, TMPRSS7, IGFBP2, CCNB2, PKP3, ALPL, KLHDC7A, DLK1, RORC, HOATZ, TTLL10, KDF1, PALM3, PLCB4, SULT1E1, RNF144B, FGFR2, SERPINA3, MYL10, AZGP1, KIF12, DTX4, CACNB2, DAW1, ANKRD44, COCH, DRC7, PLA2G2A, RTL1, ZMAT4, CHAC1, EHF, SPOCK1, LUZP2, ENDOU, DNAH9, AREG, PLCE1, FAIM2, ASPG, FZD10, SORBS1, ABO, MAST2, PAX2, KRT20, SERINC2, DCSTAMP, DTNA, COL9A3, MPPED2, PDE10A, BDKRB1, LCN2, HSD17B2, CDKN3, LURAP1, LAD1, TUBA4A, AMIGO2, NRXN1, RAB25, DCHS2, GAS2L3, CAPSL
Column: 41598_2025_86742_MOESM4_ESM.xlsx-Supplementary_Table_3-Unnamed_2

Genes (319): PRKCG, CROCC2, ADGRL3, ADGRG6, BMX, SLC39A4, CACNB2, ANKRD31, TAGLN3, UTRN, PAX2, CYP26A1, SLC29A4, AMIGO2, JCHAIN, CCNE2, NPAS1, OPRL1, TTK, ATP13A5, SERPINA10, PALM3, IGF2BP1, KIF19, BAIAP2L1, PLCE1, HPN, CBS, CA2, TRIM31, SORBS1, DQX1, GUCA2A, GSDMC, SPINK13, CDH1, TNFRSF8, AREG, ODAM, TPMT, SLPI, OBSCN, SLC22A11, KIF12, COL4A4, RORC, MS4A7, PAWR, HLA-F, MYO15B, IGFBP2, SH3TC2, KRT7, ITGBL1, TNFSF15, CNTN5, ZMAT4, CFAP73, TRIM46, RPRML, ARL4C, CYP2S1, MUC16, ENTPD3, COL12A1, SCAMP5, ROCK2, DMGDH, HSD17B2, LILRA6, ARHGAP8, ENPP6, PTGS1, MPPED2, C3, PRC1, ADGRE2, HOATZ, SPATA31H1, CXCR6, SOCS2, DLK1, SULT1E1, INSL6, PDZD2, ZBBX, DTX4, TOGARAM2, AK8, LRRTM1, GASK1B, ELF3, FOXL1, DNAH9, LTK, PDE10A, EPDR1, ALPL, COL19A1, DCSTAMP, ACP5, FAM3D, DOCK3, LDLR, SOX9, RASAL1, PLEKHS1, C10orf67, STRIP2, H2BC18, SPMAP2L, KRT18, C10orf90, SERPINA3, ADGRL4, SAA2, SYNDIG1, PKHD1, LYPD2, ZNF475, TSPAN2, C22orf31, MUC4, LAMC2, LRIT3, SGPP2, C6orf118, ATP13A4, PLGLB2, PHLDA2, CDH17, KDF1, COCH, PIGR, AGXT, GRIN2A, RTL3, DTNA, PLN, PLCB4, TFAP2C, BBOX1, MAPK10, SHCBP1L, WWC1, FAM13C, MAST2, LEPR, ANPEP, SHANK2, SPEM2, MYOM2, NAT8, B4GALNT2, CEP55, C1QTNF3, IL1RN, PLA2G2A, TTLL10, MLANA, TEK, DAW1, KRT35, TOP1MT, SCGB2A2, FGFR2, ADGRB1, TMEM139, MYL10, KCTD16, TP63, VSNL1, CPXM2, KCND2, CIST1, SLC14A1, PHTF2, KLHL35, GDF5, TSPAN1, CDH16, TUBA4A, MAT1A, NRXN1, ZACN, BTN3A1, ALDOB, ASPG, MEGF6, FZD10, SEMA3E, ALDH1A3, EPHA4, ANGPTL3, CD5L, SVOPL, IL33, SCGB1A1, C4B, FNDC4, TMPRSS7, KRTAP4-5, PKP3, CTXN3, SYNC, POSTN, ANKRD44, FOXL2, ST14, ALX1, CYP2A13, GAS2L3, DCHS2, ESPNL, SERPINA6, EHF, HMCN1, ABO, FFAR4, RELN, CYP4B1, FAM81B, SPOCK1, RGS5, FIBIN, LCN2, ZFPM2, ASPNAT, LGI1, KMO, MESP1, BUB1B, THBS1, CPED1, TMEM229A, SH3RF2, SDCBP2, RNF144B, KLHDC7A, RYR2, SKAP1, MOB3B, CDKN3, COL2A1, BDKRB1, ASCL4, LIFR, GDPD2, KCNQ1, DRC7, LUZP2, GPX2, PIP, KCNG2, SERINC2, CCNB2, RASSF9, ATP6V0A4, TTLL9, UBAP1L, SPINT1, OVOL2, CXCL17, LTF, RNASE12, GIMAP4, NOXA1, ZSWIM2, KRT20, FAM227B, CHAC1, GCGR, KLC3, B3GALT2, TLR5, CCDC89, IZUMO2, HYAL4, CYP2R1, TJP3, TTLL6, CD300C, JAML, LDLRAD1, KRT8, ELOVL2, CYP4F3, AADAC, APOD, FAM81A, AZGP1, PRKCZ, WNT7B, TMEM171, IL1RAPL2, KCNH3, ARMC12, FHL5, SPTBN5, GRB7, ENDOU, PHYHIPL, ACAN, CGREF1, CLDN7, MYB, PEBP4, RTL1, NPTX1, LAD1, CLNK, COL9A1, POU2AF3, TMPRSS2, MUC1, SLC6A20, FAIM2, RAB25, HNF1B
Column: 41598_2025_86742_MOESM4_ESM.xlsx-Supplementary_Table_3-Unnamed_7

Genes (317): GPX2, ATP6V0A4, C6orf118, GCGR, PLEKHS1, CFAP73, MAT1A, IZUMO2, MUC1, FGFR2, POU2AF3, CGREF1, CEP55, GAS2L3, RYR2, PIGR, ADGRE2, MYOM2, LCN2, C22orf31, PRC1, SERPINA10, TOGARAM2, CHAC1, TPMT, UBAP1L, ASPNAT, GDPD2, LRRTM1, DRC7, CYP2S1, KIF19, AK8, FAM13C, ZSWIM2, LRIT3, SOX9, GRB7, CXCR6, CPED1, SPINT1, CBS, ODAM, BUB1B, IL1RAPL2, CDH17, RGS5, AREG, TUBA4A, TLR5, KRT18, ZFPM2, MUC16, NRXN1, H2BC18, FIBIN, SHCBP1L, SLC39A4, CACNB2, SOCS2, PAWR, PHLDA2, LGI1, MOB3B, FAM3D, COL19A1, RORC, KCNG2, HMCN1, GUCA2A, SYNDIG1, PEBP4, SGPP2, ENDOU, SPMAP2L, TP63, CYP2R1, RNF144B, TJP3, PTGS1, ACAN, MESP1, SORBS1, KCND2, COL9A1, SH3TC2, ENTPD3, CYP4F3, CDKN3, SPINK13, TMEM139, ANKRD44, TMEM229A, ARMC12, C1QTNF3, SKAP1, SPATA31H1, LDLRAD1, FAM81B, ZMAT4, KLHL35, HOATZ, MAST2, CD5L, PHTF2, RAB25, SDCBP2, BDKRB1, TMPRSS7, CLDN7, SCGB1A1, LUZP2, SPTBN5, RNASE12, JCHAIN, SULT1E1, TMEM171, VSNL1, TNFSF15, OVOL2, SERINC2, EHF, MAPK10, INSL6, SCGB2A2, PRKCZ, FNDC4, KMO, TSPAN2, RTL3, ELF3, AADAC, ATP13A4, TTLL10, FAM227B, BMX, ASPG, LAD1, KRT20, CCNB2, RASAL1, LTK, TTLL9, RTL1, LILRA6, COL12A1, MYO15B, LTF, SYNC, PRKCG, ENPP6, TAGLN3, TTLL6, KCNQ1, SERPINA6, CPXM2, KLC3, ZACN, ALX1, DTNA, FOXL2, SLC29A4, PKHD1, JAML, HPN, ST14, DOCK3, AGXT, SLC22A11, PLCE1, NPTX1, SLPI, BAIAP2L1, CLNK, MEGF6, DTX4, ACP5, CD300C, PLN, SH3RF2, CYP26A1, GRIN2A, ARHGAP8, DNAH9, SPEM2, MYL10, TMPRSS2, IGFBP2, KRT7, OBSCN, CCNE2, AZGP1, CYP2A13, SEMA3E, B3GALT2, ARL4C, TTK, TNFRSF8, PDE10A, ABO, FAM81A, IL1RN, ATP13A5, KDF1, TRIM46, SLC6A20, FAIM2, RASSF9, UTRN, RPRML, ADGRL4, C10orf67, CCDC89, KCTD16, IGF2BP1, RELN, NPAS1, POSTN, IL33, CTXN3, KRT35, CDH1, COL2A1, ASCL4, SCAMP5, ADGRL3, DLK1, EPDR1, SLC14A1, LEPR, TOP1MT, SAA2, ADGRB1, KLHDC7A, DQX1, BTN3A1, PLGLB2, PHYHIPL, FOXL1, B4GALNT2, NOXA1, KRT8, TRIM31, CROCC2, PIP, C3, SPOCK1, MS4A7, KIF12, TEK, FHL5, ALDOB, NAT8, CNTN5, MLANA, STRIP2, LDLR, THBS1, ALDH1A3, CXCL17, ELOVL2, APOD, SERPINA3, DAW1, LAMC2, WNT7B, COCH, TSPAN1, HLA-F, PKP3, HYAL4, PLA2G2A, SHANK2, LYPD2, HSD17B2, C4B, GIMAP4, MPPED2, MYB, ANGPTL3, BBOX1, PAX2, DCHS2, AMIGO2, SVOPL, LIFR, FFAR4, C10orf90, CA2, ZBBX, ANKRD31, WWC1, ANPEP, PDZD2, KCNH3, PALM3, CYP4B1, GDF5, FZD10, DCSTAMP, ROCK2, HNF1B, EPHA4, OPRL1, CDH16, ITGBL1, MUC4, ADGRG6, GSDMC, COL4A4, DMGDH, GASK1B, KRTAP4-5, PLCB4, TFAP2C, ESPNL, ALPL
Column: 41598_2025_86742_MOESM4_ESM.xlsx-Supplementary_Table_3-Unnamed_9

Genes (334): TEK, ASCL4, LTF, INSL6, SLC16A14, ERN2, SLC22A11, ZACN, ARHGEF16, CIBAR2, DTNA, SNCA, AREG, IRF7, DRC7, S1PR1, ZBBX, SLC14A1, TNFSF15, HYDIN, SYNPO2, CAVIN2, IZUMO2, MMRN1, GNLY, TCF21, PIGR, F8, TMEM139, HSPA6, DIPK1C, CYP2R1, VNN1, PIP, NPY1R, B3GALT5, PARP8, KCNQ3, FAM13C, SLC15A2, CDH16, GDF5, PROX1, PTPRB, JCHAIN, GPR160, SULT1E1, TGFBR2, SCARF1, KCNA5, DQX1, GRB7, KDR, RAB36, RBBP8NL, CDH5, CYP1B1, DEGS2, HPN, A2M, B4GALNT2, ATP13A5, PXDN, AK8, SERPINA10, AMIGO2, LAMC2, CCNB2, CBLC, MARCO, ABCB1, CFAP73, SLC26A2, TRPC5OS, RNF32, CLIC6, ENTPD3, COL28A1, CFAP45, FLT1, PECAM1, RTL1, ABO, NMUR2, ODAM, KRT8, ARHGEF28, SPAG6, LARGE2, CFAP74, HAP1, ZNF366, STX19, SPATA18, ZBTB16, ESRP1, FLACC1, RNASE12, PENK, MMP15, CAPSL, PLCL1, ATP2C2, EPHA7, TTLL9, OAT, HCAR1, GUCA2A, IHH, NPAS1, KRT20, SDK1, CGREF1, CPTP, ESPNL, KIF19, TACC1, FERMT1, MYOM2, KMO, CDH1, PHLDA2, SVOPL, SCN7A, KDF1, SIGLEC1, LRIT3, VWA3A, SLIT1, TTC21A, EHF, AGXT, SAA1, UBXN10, F12, NELL1, TTLL10, BAIAP3, LDLR, RNF222, NPTX1, ADGRG6, SDCBP2, TTLL6, GAS2L2, SCGB1A1, SPEM2, EBF3, FHL5, CROCC2, TNS1, GDPD2, ALOX15, OVOL2, IGF2BP1, H2BC18, STRIP2, ITGBL1, WWC1, TCF23, PKHD1, BRSK2, ITIH3, CLDN2, PRDM16, ECT2L, LYVE1, COLQ, POU2AF3, ELOVL7, GASK1B, NME9, CACNB2, PHTF2, THBS1, DNAH5, CD93, MYOCD, CYSLTR1, ANGPTL3, LVRN, ZFPM2, LAD1, CFTR, TRHDE, CFP, CABP1, RNF144B, HSD17B2, ZMAT4, DSC3, GRIK3, TNK1, PEAK1, PDE2A, DAW1, SLPI, IGSF8, FOXA2, RGS16, ERG, SPATA31H1, CDKN3, SOX18, LEPR, CFAP100, KCNMA1, CLEC14A, RGS5, EPHA4, ANGPT2, ABLIM2, ANGPTL1, DUOXA1, CXCR6, IL33, CLNK, ALDH1A3, PLEKHS1, KRT7, AFAP1L1, KLHL35, UBAP1L, CELSR2, ARHGEF19, ZP2, NECTIN4, LDLRAD1, MYL10, AZGP1, ST14, RASGRF2, PLA2G2A, CDH17, DNAI2, ATP13A4, PAK3, KLHDC7A, SERINC2, PAX2, CEP55, FGFR3, IGSF9, FGFBP1, MMRN2, SGPP2, HNF1B, LTK, TJP3, CHL1, PLN, ASPG, SLC29A4, PLXNB2, SLCO1A2, GPX2, H2AC8, SAP25, FBXO32, DNAH9, PPP1R12B, CA2, VSNL1, CCDC185, PRKCZ, ARHGAP8, HSPB2, DIPK2B, SYT7, CATIP, OTOA, SH3TC2, PHOSPHO1, B3GALT1, PRSS8, ELF3, RASAL1, ACAN, KIF12, SHANK2, MCAM, SYT1, VTCN1, CCDC40, LPAR3, FAM3D, CDH19, FILIP1, PLCH1, SCG3, ANKRD44, TP63, ARRDC5, SOX10, ACVR1C, VILL, NOS2, DRD1, SORBS1, HYAL4, VNN2, SYT13, APOLD1, SHCBP1L, FFAR4, STMND1, PDE6A, HIP1R, PTGFR, BCHE, RELN, ADGRL4, DLX6, LAMP3, CFAP144, TTC12, RNF212, KCNE4, NUDT11, TRPC4, KRT25, KCNH3, STPG1, AGBL1, KCNQ1, SMPX, PALM3, PDE10A, ADGRF5, TMEM26, ITGA9, AQP1, FAM81A, SPTBN5
Column: 41598_2025_86742_MOESM4_ESM.xlsx-Supplementary_Table_4-Unnamed_2

Paper: PMC11762791 (part 1 of 2)
